Paper: PMC8113295
Source: Rummagene, which extracts columns of genes from supplementary tables. Genes are given as human symbols even where the study used another organism, and not in the table's order.

Column: 204_2021_3024_MOESM2_ESM.xlsx-up_DEGs_Sigma-Gene_ID
Caption: Supplementary file2 (XLSX 377 KB)
Genes (879): A2M ABCA8 ABCB11 ABCC1 ABCG1 ABHD6 ACADL ACE ACHE ACSL1 ACTA2 ACTG2 ACTN1 ACTN2 ADAM12 ADCY4 ADGRE5 ADGRG1 ADGRG3 AGL AIFM2 AKAP8L AKR1C2 AKR1C3 ALDH9A1 ALDOC AMIGO2 AMPD3 AMY1A AMY2A AMY2B AMZ2 ANKRD36B ANXA1 ANXA2 AP3M1 APBA1 APOE APP AQP1 AQP4 ARHGAP1 ARHGAP8 ARID4B ARID5B ARIH1 ARL1 ARNT ARNT2 ARPP19 ARRDC4 ASAH1 ASB3 ASCL1 ASNS ASPN ASS1 ATF3 ATF6 ATG3 ATG4C ATP11C ATP12A ATP1B1 ATP2C1 ATP6AP1 ATP6V0E1 ATRAID AXL B2M B3GAT1 B4GALT5 BACE2 BAMBI BBOX1 BBS10 BCAS2 BCL3 BDNF BIRC6 BLCAP BLOC1S2 BLVRB BMP5 BNC2 BNIP3 BNIP3L BRD3 BTG3 BTN3A2 BZW2 C1R C1RL C1S C1orf162 C5 C6orf62 CA2 CAB39 CACNA1A CACNA1B CALM1 CAMK2B CAMSAP2 CARMIL1 CASC3 CASK CASP1 CAST CAV1 CAV2 CBX4 CCL2 CCNC CCNG2 CD34 CD36 CD44 CD58 CD8A CD9 CDC7 CDH10 CDH11 CDH8 CDK5R1 CDKN1B CDKN3 CEBPD CENPA CEP57 CFAP276 CFB CFH CFHR1 CFLAR CGRRF1 CHIC2 CHMP2B CHRNA4 CHRNB2 CHUK CIB1 CIMAP3 CLDN1 CLEC4A CLK1 CLTB CLTC CLU CNN1 CNN3 CNOT4 CNTN1 COG7 COL10A1 COL11A1 COL12A1 COL15A1 COL16A1 COL1A1 COL1A2 COL3A1 COL4A2 COL5A1 COL5A2 COL6A3 COL8A2 COQ5 COXFA4 COXFA4L3 CPNE3 CREBRF CREG1 CREM CRIM1 CRY1 CRYAB CSF1 CSNK1E CSRP1 CTH CTSB CTSD CTSS CX3CL1 CXCL1 CXCL12 CXCL14 CXCL2 CXCR4 CYBRD1 CYCS CYP1B1 CYP24A1 CYP26A1 CYP26B1 CYP2E1 CYP3A5 DAAM1 DACH1 DAD1 DCK DCN DCP1B DCX DDX10 DEPTOR DFFB DHRS7 DLG4 DMTF1 DNAJB6 DNAJB9 DNM1 DPP10 DPY30 DSG2 DTX3L DUSP1 DUSP11 DUSP22 DUSP3 DYNLL1 DYNLT3 EBF1 EBF3 EDEM1 EDN1 EDN3 EDNRA EDNRB EEF1A2 EFCAB14 EFNA1 EGF EGFL6 EIF5 ELAVL1 ELAVL4 ELMOD1 EMP1 EMX2 ENC1 ENO2 EPHA3 EPHA8 EPHB2 EPHB6 EPHX1 EPS15 ERO1A ERO1B ETFA ETNK1 ETV1 EVL F2R F2RL2 FAIM FAM174A FAM20B FAM229B FAS FBN1 FBXO11 FBXO21 FBXO32 FCHO1 FGF7 FIBIN FIG4 FIS1 FKBP14 FLRT2 FLT1 FN1 FNDC4 FOS FOXA1 FOXJ3 FOXO3 FPGT FSTL1 FSTL3 FTH1 FURIN FUT1 FZD5 GABARAPL1 GABBR1 GABPB1 GABRA2 GABRB3 GAD2 GAP43 GARRE1 GAS2 GATA2 GATA3 GBP1 GDA GDPD5 GFAP GFRA1 GGT5 GHR GIN1 GJA1 GJB2 GLIS3 GLRX GLUD1 GNAI1 GNAI2 GNAI3 GNAO1 GNAQ GNMT GNS GOLGA2 GPATCH8 GPI GPR65 GPX4 GRB14 GRIA2 GRIA3 GRIK4 GRIK5 GRIN1 GRIN2B GRIN2D GRM4 GSC GSK3B GSTA4 GSTM2 GSTM3 HADH HAPLN1 HAUS1 HAVCR1 HCK HCST HDAC9 HECTD2 HERC6 HGF HIF1A HK1 HLA-A HLA-DQB1 HLA-DRA HLA-E HMGCR HMGCS1 HOXA10 HOXA2 HOXA5 HOXD10 HOXD4 HOXD8 HPRT1 HSPA13 HSPA1A HSPA1L HSPA2 HSPB8 HSPE1 HTR5A HTRA1 ID2 IFI27 IFI44 IFI44L IFIT2 IFITM1 IFITM2 IFITM3 IFNAR1 IFRD1 IGF1 IGFBP3 IGFBP4 IGFBP6 IGFBP7 IKBKB IL11 IL13RA1 IL13RA2 IL1R1 INA INHBA INPP1 INPP4B IPO13 IRF1 ISL1 ITFG1 ITGA1 ITGA11 ITGA6 ITGAE ITGB1 ITGB3 ITGB5 ITK ITPR2 JADE2 JAG1 JAK1 JAK2 JKAMP JUNB KAT2B KAT6A KAT6B KCNA1 KCNF1 KCNG3 KCNJ15 KCNJ8 KCNK4 KCNK9 KCNQ3 KDELR2 KHDRBS3 KIF5C KLF5 KLHL24 KRT17 KRT81 KTN1 L1CAM LAMA2 LEFTY2 LGALS1 LHX2 LMO1 LOXL1 LPGAT1 LRP10 LRRC3B LRRFIP2 LSM6 LUM LY96 LYRM1 LYSMD3 MAGEA6 MALT1 MAMLD1 MAOA MAOB MAP1B MAP1LC3A MAP1LC3B MAP2 MAP2K4 MAP6 MAPK9 MAPT MAST2 MBNL2 MED1 MED12 MED21 MEF2C MEST MET MFAP5 MIF MITF MLC1 MLLT11 MMADHC MMP1 MORN2 MPZL1 MRPL13 MRPL58 MRPS17 MRPS23 MSMO1 MSRA MT1M MT3 MTF2 MUC20 MVP MX1 MXRA5 MYL9 NAIP NAMPT NCAM1 NCAN NCOA3 NDRG1 NDUFB3 NDUFV2 NDUFV3 NFE2L2 NFIL3 NFKBIZ NFYB NHLH1 NIPSNAP3A NLGN1 NLRC5 NNMT NNT NOS1 NPTX2 NR2F1 NR2F6 NR3C1 NR4A2 NR4A3 NR5A1 NRAS NRCAM NRG1 NRXN1 NSA2 NSG1 NTRK3 NUCB2 OAZ1 OGN OLFML2A OLFML2B OPHN1 ORMDL3 OST4 P2RX3 P4HA2 P4HTM PAFAH1B1 PAIP1 PAK1 PAK6 PALMD PAPOLA PAPPA PARP14 PAX6 PCDHA5 PCK1 PDE1A PDGFB PDK4 PECAM1 PEG10 PEX11A PEX3 PFKL PFKP PGM1 PHKB PHLDA1 PI4KA PIGB PIGP PIK3CA PINK1 PLA2G4A PLA2G7 PLAU PLP2 PLPPR4 PLRG1 PLXDC2 PNMT POLB POLR2I POLR2K POP4 POP5 POPDC3 POSTN POU4F2 PPARA PPARD PPARG PPARGC1A PPIC PPM1B PPM1E PPM1L PPOX PPP1R13B PPP1R17 PPP2R3C PPP2R5E PRAC1 PRC1 PRDX2 PRELID3B PRG4 PRKAA1 PRKACB PRKAG2 PRKCD PRKCZ PRKN PRKX PROC PROCR PRPH PRR11 PRSS2 PRSS23 PRUNE1 PRUNE2 PSCA PSEN2 PSENEN PSIP1 PSMB8 PSMB9 PSMD8 PSME1 PTBP2 PTGER4 PTK2 PTPRM RAB11FIP2 RAB1A RAB31 RAB3B RAB6C RAD50 RALA RAP1GAP RAPGEF2 RARA RASA1 RASSF1 RASSF5 RB1 RBFOX3 RBKS REEP5 REL RELN RET RFNG RFPL3 RGCC RGPD1 RGR RGS2 RIPK1 RNASE4 RNPC3 ROBO1 RPA2 RPA3 RPL19 RPL28 RPL35 RPL9 RPP40 RPRM RPS17 RPS20 RPS27A RPS6KA1 RRAGA RTN2 RUFY3 RUNX1 RWDD4 S100A10 S100A16 S100A2 S100B SACM1L SALL3 SAMD9L SAMHD1 SATB1 SBSPON SCGB1A1 SCN2A SCN3A SCN9A SCOC SDHB SEC23A SEC62 SEMA3A SEMA5A SEMA6A SEMA6D SERHL2 SERPINE1 SESN1 SESN2 SGCB SGCE SGK1 SH3BGRL3 SH3BP5 SH3GLB1 SHB SHC1 SHH SKP1 SLC10A2 SLC10A4 SLC11A2 SLC16A7 SLC17A6 SLC17A8 SLC18A2 SLC1A3 SLC25A14 SLC25A27 SLC25A46 SLC25A6 SLC27A1 SLC2A14 SLC30A1 SLC30A3 SLC35A1 SLC35B1 SLC39A10 SLC71A1 SLC7A5 SLC8A1 SLIT2 SMAD1 SMAD5 SMAP1 SMARCA5 SMIM19 SNAI2 SNAP25 SNCA SNURF SNX13 SOCS2 SOCS3 SOS1 SOX4 SOX9 SPAG4 SPEN SPMIP6 SPOPL SPP1 SPTSSB SRP72 SSBP2 SSR1 SST ST3GAL5 ST7 STAMBP STAT3 STAT4 STMN2 STX1A STX4 STXBP1 SUCLA2 SULF1 SUMO1 SUZ12 SV2A SYN1 SYNGR3 SYT4 SYTL2 TAGLN TAP1 TARBP1 TBC1D30 TBPL1 TCERG1 TCF4 TCFL5 TERF2IP TESK1 TF TGFB2 TGFB3 TH THBD THBS1 THEM4 THRB THY1 TIMP1 TIMP2 TIMP3 TLE1 TM4SF1 TM9SF3 TMC5 TMC7 TMED10 TMED2 TMEM190 TMEM45A TMEM50A TNC TNFAIP3 TNFRSF9 TNFSF12 TOR1A TPBG TPM1 TPPP3 TRAF3IP2 TRAF6 TRAK2 TRAM1 TRAPPC3 TRIAP1 TRIB1 TRIB3 TRIM2 TRIM22 TRPC6 TRPC7 TRPV1 TSPAN1 TTC17 TTK TTR TUBA1A TUBA1B TUBB2A TWIST1 TXNIP TXNRD2 UBE2A UBE2K UBE2Q2 UBE2V2 UBE3B UBE3C UBQLN2 UFM1 UNC50 USP6NL VAMP2 VAMP7 VAT1 VAV3 VCAM1 VDAC1 VEGFA WFDC2 WIPF2 WIPI1 WNT4 WNT5A WNT7B XIAP XKR4 YIPF5 YWHAB YWHAZ ZBTB41 ZFAND1 ZFAND2A ZMYM2 ZNF185 ZNF274 ZNF318 ZNF395 ZNF420 ZNF469 ZNF555

Column: 204_2021_3024_MOESM2_ESM.xlsx-down_DEGs_Sigma-Gene_ID
Caption: Supplementary file2 (XLSX 377 KB)
Genes (626): AATF ABCB1 ABCC2 ABCF1 ACADVL ACTL6A ADAM8 ADH5 ADI1 ADIPOQ ADM AEN AIFM1 AKAP8 AKR1B10 ALDH2 ALDH7A1 ALDH8A1 ALDOA AMACR ANK1 ANP32E APEX1 APOA1 AR ARHGAP45 ARHGAP9 ARIH2 ASCC3 ASF1B ASPM ATAD2 ATAD5 ATF1 ATF4 ATIC ATP1A2 ATP6V1B1 ATP6V1B2 AURKA AURKB AXIN1 B3GALT6 BAD BAK1 BAX BCAT1 BCL2 BCL2L11 BCL2L2 BCL7B BEX3 BIRC5 BOLA2 BRCA1 BRMS1L BRPF3 BSCL2 BTG2 C1QB C1QBP CALM3 CANT1 CASP2 CASP7 CASP9 CASR CCDC85B CCDC86 CCND1 CCND2 CCNE2 CCNF CCT5 CCT7 CD320 CDC20 CDC25A CDC26 CDC45 CDC6 CDCA3 CDCA4 CDCA7 CDCA8 CDH2 CDH3 CDH6 CDK1 CDK4 CDK5 CDK7 CDKN1A CDT1 CEBPB CEL CENPF CENPK CENPU CENPW CER1 CGN CHAC2 CHEK1 CHEK2 CHERP CHKA CHMP4A CHMP6 CIT CKS1B CNDP2 CNPY3 COG4 COL2A1 COMT COX8A CPOX CPSF4 CPSF4L CRABP2 CRELD2 CRK CS CTNNAL1 CTPS1 CYC1 CYP1A1 CYP2C19 CYP39A1 CYP4F2 DAG1 DAXX DBF4 DBH DBNDD2 DDIT4 DDX42 DEK DEPDC1 DEPDC1B DERA DFFA DHFR DHRS2 DHX15 DLGAP5 DMRTA1 DMTN DNAJA3 DNMT1 DNTTIP2 DPH2 DPM2 DSP DTL DUSP14 DUSP6 E2F1 E2F2 E2F7 E2F8 EBNA1BP2 EBP ECH1 ECI1 EEF2 EGFR EGLN3 EIF3D EIF3E EIF3K EIF4G1 EMG1 EMX1 ENDOG ENOPH1 ENOSF1 EPHX2 ERBB2 ERBB3 ESPL1 ETF1 ETFB ETS1 EXO1 EXOSC4 EXOSC5 EZH2 FAH FASN FASTKD5 FBL FBXO22 FBXO5 FCER1G FDPS FEN1 FERMT2 FGF17 FGF18 FGF8 FHL2 FIRRM FKBP1A FKBP4 FKBP5 FLNA FOLH1 FOXJ1 FOXM1 FOXO4 FSAF1 FST FZD10 G0S2 G3BP1 G3BP2 G6PD GADD45B GADD45G GCLC GDF15 GDI2 GDNF GEMIN5 GEN1 GIMAP4 GINS2 GINS3 GJB1 GLI1 GLI3 GLUL GMNN GMPR2 GOT1 GPHRB GPR171 GPX1 GRB10 GREB1 GRIN2C GRN GSR GSTP1 GSTZ1 GTF2A2 GTF2H2 GTPBP8 HAT1 HBA1 HES3 HES5 HHIP HJURP HLA-C HLA-DMB HMBS HMGA2 HMMR HNRNPF HNRNPM HOXA9 HOXB1 HOXB3 HSD11B2 HSD17B10 HSP90AA1 HSP90AB1 HSP90B1 HSPA4 HSPA9 HSPG2 HTATSF1 HYOU1 ICMT IDI1 IER2 IFRD2 IGF2R IGHMBP2 IKBKE IKZF1 ILF2 ILK INHBE INSC IRAG1 ISG20 KCTD9 KEAP1 KIF11 KIF13A KIF14 KIF18B KIF20A KIF23 KIF2C KIF4A KIT KNSTRN LAGE3 LAP3 LBR LEF1 LIG1 LIMS4 LMNB1 LPIN3 LRCH4 LRRC34 LSR LSS LYAR LYN MAFG MAN2B1 MAPKAPK3 MAT2A MBOAT7 MBTPS1 MCL1 MCM10 MCM2 MCM3 MCM4 MCM6 MCM7 MCOLN1 MDH2 MELK MKI67 MLEC MRPL19 MRPL3 MSH6 MSX1 MT-ND6 MT1F MTA1 MTAP MTHFD1 MYBL1 MYBL2 MYC MYCBP MYL4 MYLK NAT1 NCAPD2 NCAPG NCAPG2 NCAPH NCK2 NCR3LG1 NEFH NEIL3 NES NET1 NFATC3 NFKB2 NFKBIA NFKBIB NHP2 NISCH NME1 NMT1 NOP56 NOS3 NOTCH2 NOTCH3 NR1I2 NR2F2 NRF1 NRG2 NRP1 NUDT21 NUDT5 NUF2 NUP50 NUP62 NUP85 NUP88 NUS1 NUSAP1 OIP5 OLIG1 OLIG2 ORC1 OSGIN1 OTUD7B OXA1L P4HB PAF1 PAICS PAK4 PARK7 PARP1 PAX3 PCCB PDHA1 PDIA6 PDS5A PEBP1 PFAS PFN1 PHF5A PHGDH PHLDB2 PHOX2A PLAGL1 PLCB3 PLEKHA7 PLEKHJ1 PLIN2 PLK1 PLSCR1 PMM2 PMVK PNKP PNP POC1B-GALNT4 POLE3 POLR1C POLR3B POU5F1 POU5F2 PPIE PPM1D PPP1CC PPP1R15A PPP2CA PRCP PRDX1 PRKAB1 PRKDC PSMB3 PSMC3 PSMD10 PSMD12 PSMD14 PSMD3 PSME3 PSMG1 PTGER1 PTPN1 PTPRCAP PTPRK PTTG1 PTX3 PUS1 PWP1 PYCR1 PYGL RAB27A RAD51AP1 RAD51C RAD54L RAI14 RAN RAP2C RBM15B RCSD1 RECQL RELA RFC2 RFC3 RFC4 RFC5 RHOB RNASEH2A RNF121 RNF145 RPA1 RPL13A RPL3 RPL4 RPL6 RPL7A RPLP0 RPP38 RPS2 RPS3 RPS7 RPSA RRM1 RRM2 RRP12 RRP1B RRS1 RSU1 RTKN RTN4IP1 RUMY1 RUMY3 RUVBL1 SACK1D SCAND1 SCGB3A1 SDC1 SDK2 SERTAD1 SGO2 SHCBP1 SIRT3 SKA1 SKIC2 SLC1A4 SLC22A1 SLC25A13 SLC2A1 SLC35F2 SLC37A4 SLC39A4 SLC3A2 SLC47A1 SLC5A5 SLC6A8 SLC75A1 SMAD3 SMAD4 SMARCC1 SMARCD2 SMC2 SMC3 SMC4 SMIM15 SNRPB SNRPD3 SORBS3 SOX10 SOX7 SPAG5 SPC25 SRM SRSF1 SRSF2 SRSF9 SRXN1 SSB STAR STC2 STEAP1 STEEP1 STIL STK25 STUB1 SUMF1 SUV39H1 SYTL1 TACC3 TALDO1 TATDN2 TBC1D10C TBX2 TCF19 TCTN1 TERT TEX10 TFAM TFAP2B TFDP1 TGFBR2 TGOLN2 THAP11 TIMELESS TIMM17B TIMM22 TIMM9 TIPIN TK1 TMEM109 TMEM126A TNFRSF10B TNFRSF1B TNFSF13B TOMM34 TOPBP1 TP53 TP53I3 TPD52L2 TPI1 TPR TPX2 TRAM2 TRAP1 TRIP13 TRUB2 TSPAN3 TST TTC4 TTYH1 TUBB4B TXNL4B TYMS UBE2C UBR7 UGT1A10 UGT2B7 UHRF1 UQCRC1 USP1 USP14 USP18 USP54 USP7 UTP14A VRK1 WDR3 WDR43 WDR72 XBP1 XRCC1 XRCC5 YKT6 ZBTB21 ZDHHC16 ZEB2 ZNF180 ZNF367 ZNF589 ZP3 ZRANB2 ZW10 ZWINT

Column: 204_2021_3024_MOESM2_ESM.xlsx-up_DEGs_H9-Gene_ID
Caption: Supplementary file2 (XLSX 377 KB)
Genes (489): A2M AASDHPPT ABCA8 ABCB1 ABCB11 ABCG1 ABHD6 ACE ACHE ACOX1 ACTG2 ACTN2 ADAMTS5 ADCY1 ADGRG1 ADGRG3 AHRR AIFM2 AKR1C2 AKR1C3 ALDOC AMIGO1 AMIGO2 AMY1A AMY2B ANKRD36B ANXA1 ANXA2 APBA1 APLP1 APOE APP ARHGEF12 ARHGEF2 ARHGEF9 ARID5B ARIH1 ASAH1 ASCL1 ASGR1 ASNS ATP1B1 ATP2C1 ATP6AP1 ATP6V1D AXL B3GAT1 B4GALT5 BBC3 BBOX1 BDNF BHLHE40 BLCAP BNIP3L C1R C1orf162 CA2 CACNA1B CALCOCO1 CAMK2B CAMSAP2 CARMIL1 CASK CBR1 CBX4 CCDC92 CCL2 CCNA1 CCNG2 CCNH CD163 CD44 CD8A CDH10 CDH11 CDH6 CDH7 CDH8 CDK5 CFAP221 CFLAR CHAC1 CHIC2 CHMP2B CHRNA4 CHRNB2 CLEC4A CLK1 CLPX CLTC CLU CNN1 CNOT4 CNTN1 COL16A1 COL1A1 COL1A2 COL5A1 COL5A2 CREBRF CREG1 CRIM1 CRY1 CRYAB CSF1 CSNK1A1 CSRNP1 CSRP1 CTNND1 CTSB CTSS CTTNBP2 CXCL12 CXCR4 CYB561 CYP1A1 CYP26B1 CYP2D6 CYP2E1 CYP51A1 DACH1 DCX DDC DEPTOR DLG4 DMTF1 DMTN DNAJB6 DNAJB9 DNM1 DPP10 DRD2 DSP DUSP1 DUSP4 DUSP6 DYNLT3 EBF1 EBF3 EDNRB EEF1A2 EFNA1 EGF EGFL6 ELAVL1 ELAVL3 ELMOD1 EMP1 ENO2 EPHA8 EPHB6 EPHX1 EPS15 ERO1B ETV1 FAM229B FBXO11 FBXO32 FCHO1 FIG4 FLRT2 FLRT3 FNDC4 FOXA1 FOXO3 FTH1 FUT1 GAA GABARAPL1 GABBR1 GABRA2 GABRB3 GAD1 GAD2 GAP43 GARRE1 GAS2 GATA2 GCHFR GDNF GDPD5 GFOD1 GLIS3 GLRX GMIP GNAI1 GNAI3 GNAL GNAO1 GNAQ GNB1 GNB5 GOLGA2 GPC1 GRB14 GRIA2 GRIA3 GRIK4 GRIK5 GRIN1 GRIN2B GRIN2D GRWD1 GSDMB GSK3B GSN HDAC6 HERPUD1 HK1 HLA-A HMGCR HMGCS1 HSPA13 HSPB8 ID2 IDI1 IER3 IFI44 IFIT3 IFNAR1 IGFBP3 IGFBP6 IL13RA2 INA INPP1 INPP4B IRAK2 ISL1 ITFG1 ITGA11 ITGB5 JAK1 JAK2 JUN JUNB KAT2B KCNA1 KCNF1 KCNK1 KCNK4 KCNK9 KCNQ3 KHDRBS3 KLF6 KLHL24 KRT17 L1CAM LEFTY2 LGALS1 LGALS8 LHX2 LMO1 LOXL1 LPAR2 LRRC3B LRRFIP2 LUM LYNX1 MAFF MAGI1 MAL2 MAOA MAOB MAP1LC3A MAP1LC3B MAP2 MAP6 MAPK13 MAPK9 MAPT MARCKS MAST2 MBNL2 MBTPS1 MED21 MEF2C MLLT11 MORF4L2 MSMO1 MT3 MVP MXRA5 MYC MYCBP2 MYL9 NCAM1 NCAN NDRG1 NEFL NIPSNAP3A NLGN1 NOL3 NOS1 NPDC1 NPEPL1 NPTX1 NPTX2 NQO1 NR3C1 NR4A2 NR4A3 NRP1 NRXN1 NSG1 NTRK3 NUDCD3 OLFML2A ONECUT1 P2RX3 P4HTM PAFAH1B1 PAK6 PALMD PANK3 PAPPA PCMT1 PDGFB PDK4 PEG10 PEX3 PFKFB4 PFKP PHLDA1 PIK3CA PINK1 PIP4K2B PLA2G7 PLAU PLCXD2 PLP2 PLPPR4 PLSCR3 POU4F2 PPARGC1A PPIC PPP1R13B PPP1R17 PRAF2 PRKACB PRKCA PRKCB PRKCD PRKCZ PRKN PRNP PROC PRPH PRR7 PRUNE1 PRUNE2 PSAP PSENEN PSMB9 PTEN PTGS2 PTPRK PTPRM PVR RAB11FIP2 RAB1A RAB31 RAB3B RAPGEF2 RARA RASSF5 RBFOX3 RBM20 RBM6 RBX1 REEP5 RELB RELN RET RGCC RNPC3 ROBO1 ROPN1L RRAGA RTN2 RUFY3 RUNX1 S100A16 S100B SAMHD1 SAT1 SCN2A SCN3A SCN9A SEC62 SEMA3A SEMA3C SEMA6A SEPHS2 SGCB SGK1 SH3BP5 SHB SIRT3 SLC10A4 SLC16A7 SLC17A6 SLC1A2 SLC1A3 SLC25A14 SLC25A27 SLC25A4 SLC27A1 SLC2A3 SLC2A6 SLC8A1 SLIT2 SLITRK1 SNAP25 SNCA SNURF SOX4 SOX9 SPAG4 SPEN SPP1 SPTAN1 SPTSSB SQSTM1 SRD5A1 SSBP2 SST ST3GAL5 ST7 STC1 STMN2 STX1A STX4 STXBP1 SULF1 SV2A SYN1 SYNGR3 SYP SYT1 SYT4 TAGLN TAPBP TARBP1 TBC1D30 TBC1D9B TCEA2 TCF4 TERF2IP TES TESK1 TF TGFB1 TGFB2 TH THEM4 THY1 TIMP2 TIMP3 TM2D2 TMED7 TNC TNFRSF21 TNFRSF9 TP53BP1 TPM1 TRAK2 TRAPPC3 TRIB1 TRIB3 TRIM2 TSC22D3 TTYH1 TUBA1A TUBB2A VAMP2 VAPB VAT1 VCAM1 VKORC1 VMO1 WFDC2 WNT4 WNT7B XKR4 ZFAND2A ZMIZ1 ZNF185 ZNF274 ZNF555

Column: 204_2021_3024_MOESM2_ESM.xlsx-down_DEGs_H9-Gene_ID
Caption: Supplementary file2 (XLSX 377 KB)
Genes (477): AATF ABCC4 ACP1 ACTL6A ACTN1 ADH1A ADIPOQ ADRB2 ADSL AEN AHCY AKR1B1 AKR7A2 ALDH9A1 ANGPTL2 ANLN ANP32E APEX1 APLN AR ARSG ASCC3 ASF1B ASPM ATAD2 ATAD5 ATIC ATP6V0E1 ATP6V1B1 AURKA AURKB B3GNT2 BAX BCL2L13 BIRC5 BOLA2 BPIFB1 BRCA1 BRIP1 BRMS1L BUB1 BUB1B C1QBP C1QC CASP7 CCDC86 CCNA2 CCNB1 CCNB2 CCNE2 CCNF CCNG1 CCT5 CDC20 CDC25A CDC45 CDC6 CDCA3 CDCA4 CDCA5 CDCA7 CDCA8 CDH2 CDK1 CDK2 CDK4 CDKN3 CDT1 CENPA CENPE CENPF CENPH CENPK CENPU CENPW CEP55 CERK CFAP144 CHAC2 CHEK1 CHEK2 CHMP4A CIT CKS1B CKS2 CLDN5 CLIC4 CMSS1 CNKSR3 COL2A1 CRABP2 CRP CSTA CTNNAL1 CTPS1 DAG1 DAXX DBF4 DCTD DDIAS DDX60 DEK DEPDC1 DEPDC1B DERA DHFR DLGAP5 DMRTA1 DNA2 DNMT1 DNTTIP2 DPH2 DTL DUSP14 E2F2 E2F7 E2F8 EBNA1BP2 ECI1 EEF1B2 EEF2 EGFR EIF2S1 EIF3E EIF4EBP1 ENOSF1 ESPL1 EXO1 EXOSC5 EXOSC8 EZH2 FANCI FASN FBL FBXO5 FBXO7 FCGR1A FEN1 FGFR2 FGL2 FIRRM FKBP5 FMO1 FN1 FOXM1 FPR1 FST FZD1 FZD10 FZD2 G3BP1 G6PD GAGE2A GAPDH GEMIN5 GEN1 GIMAP7 GINS1 GINS2 GINS3 GLDC GLI1 GLI2 GLI3 GMNN GREB1 GRIN2C GSTA1 GSTA5 GSTM1 GTF2H2 HADH HAT1 HCAR3 HEATR1 HECTD2 HELLS HES3 HES5 HHIP HJURP HMBS HMGA2 HMMR HNRNPM HOXA2 HOXB1 HSD17B10 HSPA2 HSPE1 HSPG2 HTR6 ICMT IDE IER2 IFRD2 IGFBP2 IKBIP IL23A ILF2 ILK INHBE INSM1 IPO5 IRF8 IRX5 ISG20 ISOC1 KCNJ8 KIF11 KIF13A KIF14 KIF15 KIF18A KIF18B KIF20A KIF23 KIF2C KIF4A KIF9 KLRK1 KNL1 KRT14 KRT81 LAP3 LBR LCE1E LEF1 LHB LIG1 LIMS4 LIPA LIX1 LMNB1 LSM5 LYAR MAD2L1 MAGEA12 MAGEA6 MANF MAP2K5 MCM10 MCM2 MCM3 MCM4 MCM6 MCM7 MDK MELK MKI67 MLEC MND1 MOB1A MPEG1 MRPL14 MRPL3 MSH6 MSX1 MTAP MTHFD1 MTHFD2 MYB MYBL1 MYBL2 MYL12A MYL4 MYO10 NAA20 NCAPD2 NCAPG NCAPG2 NCAPH NCBP2 NEIL3 NEK2 NENF NES NET1 NFATC3 NFKB2 NFKBIB NHP2 NME1 NOL11 NOTCH2 NOTCH3 NRG1 NUDT5 NUF2 NUP107 NUP62 NUP85 NUP88 NUSAP1 OIP5 OPN3 ORC1 ORC6 OSTC PAICS PAK4 PARP1 PAX3 PAX6 PBK PCDH8 PCNA PDCD6IP PDPN PFAS PFN1 PGA3 PGM1 PHGDH PHKA1 PHLDB2 PHOX2B PIERCE1 PLAGL1 PLEKHA7 PLK1 PLS1 PLSCR1 PMAIP1 PMM2 POLE2 POLE3 POMC PPP1CC PPP2R5A PRC1 PRKDC PRR11 PRSS2 PRSS23 PRSS3 PSAPL1 PSIP1 PSMG1 PTGFR PTTG1 PTX3 PUS1 PUS7 PYGL RACGAP1 RAD51AP1 RAD51C RAD54L RAI14 RAN RANBP2 RFC2 RFC3 RFC4 RFC5 RFPL3 RNASE7 RNASEH2A RPA2 RPAP3 RPL11 RPL15 RPL17 RPL19 RPL24 RPL26 RPL28 RPL29 RPL3 RPL32 RPL35 RPL36A RPL6 RPL7A RPL8 RPLP0 RPS18 RPS2 RPS27L RPS3 RPS5 RPS6 RPS7 RPSA RRM1 RRM2 RRS1 RSL24D1 RUMY1 RUMY2 RUMY3 RUVBL1 SACK1D SDC1 SDK2 SEC11A SFRP2 SGO2 SHCBP1 SKA1 SLC10A2 SLC11A2 SLC25A13 SLC2A1 SMAD3 SMARCC1 SMC2 SMC4 SMNDC1 SNRPA SNRPB SNRPG SNX13 SOX1 SP8 SPAG5 SPANXA2 SPC25 SRM SRSF2 SRSF7 STIL SUV39H1 SYPL1 TACC3 TCF19 TERT TEX10 TFAP2A TFAP2B TFDP1 TIGAR TIMELESS TIPIN TK1 TM9SF3 TMEM109 TMEM97 TMX1 TNFAIP8 TNFRSF10B TNFRSF1B TNNI1 TOMM34 TOP2A TP53 TP53I3 TPBG TPR TPX2 TRIAP1 TRIP13 TSKU TST TTK TUBB4B TXNDC5 TYMS UBE2C UBE2T UHRF1 USP1 USP7 UTP14A VPS72 VRK1 WDR3 WDR43 WDR72 WNT5A XRCC5 YWHAB ZBTB21 ZEB2 ZNF367 ZWINT

Column: 204_2021_3024_MOESM2_ESM.xlsx-up_DEGs_overlap-Gene_ID
Caption: Supplementary file2 (XLSX 377 KB)
Genes (352): A2M ABCA8 ABCB11 ABCG1 ABHD6 ACE ACHE ACTG2 ACTN2 ADGRG1 ADGRG3 AIFM2 AKR1C2 AKR1C3 ALDOC AMIGO2 AMY1A AMY2B ANKRD36B ANXA1 ANXA2 APBA1 APOE APP ARID5B ARIH1 ASAH1 ASCL1 ASNS ATP1B1 ATP2C1 ATP6AP1 AXL B3GAT1 B4GALT5 BBOX1 BDNF BLCAP BNIP3L C1R C1orf162 CA2 CACNA1B CAMK2B CAMSAP2 CARMIL1 CASK CBX4 CCL2 CCNG2 CD44 CD8A CDH10 CDH11 CDH8 CFLAR CHIC2 CHMP2B CHRNA4 CHRNB2 CLEC4A CLK1 CLTC CLU CNN1 CNOT4 CNTN1 COL16A1 COL1A1 COL1A2 COL5A1 COL5A2 CREBRF CREG1 CRIM1 CRY1 CRYAB CSF1 CSRP1 CTSB CTSS CXCL12 CXCR4 CYP26B1 CYP2E1 DACH1 DCX DEPTOR DLG4 DMTF1 DNAJB6 DNAJB9 DNM1 DPP10 DUSP1 DYNLT3 EBF1 EBF3 EDNRB EEF1A2 EFNA1 EGF EGFL6 ELAVL1 ELMOD1 EMP1 ENO2 EPHA8 EPHB6 EPHX1 EPS15 ERO1B ETV1 FAM229B FBXO11 FBXO32 FCHO1 FIG4 FLRT2 FNDC4 FOXA1 FOXO3 FTH1 FUT1 GABARAPL1 GABBR1 GABRA2 GABRB3 GAD2 GAP43 GARRE1 GAS2 GATA2 GDPD5 GLIS3 GLRX GNAI1 GNAI3 GNAO1 GNAQ GOLGA2 GRB14 GRIA2 GRIA3 GRIK4 GRIK5 GRIN1 GRIN2B GRIN2D GSK3B HK1 HLA-A HMGCR HMGCS1 HSPA13 HSPB8 ID2 IFI44 IFNAR1 IGFBP3 IGFBP6 IL13RA2 INA INPP1 INPP4B ISL1 ITFG1 ITGA11 ITGB5 JAK1 JAK2 JUNB KAT2B KCNA1 KCNF1 KCNK4 KCNK9 KCNQ3 KHDRBS3 KLHL24 KRT17 L1CAM LEFTY2 LGALS1 LHX2 LMO1 LOXL1 LRRC3B LRRFIP2 LUM MAOA MAOB MAP1LC3A MAP1LC3B MAP2 MAP6 MAPK9 MAPT MAST2 MBNL2 MED21 MEF2C MLLT11 MSMO1 MT3 MVP MXRA5 MYL9 NCAM1 NCAN NDRG1 NIPSNAP3A NLGN1 NOS1 NPTX2 NR3C1 NR4A2 NR4A3 NRXN1 NSG1 NTRK3 OLFML2A P2RX3 P4HTM PAFAH1B1 PAK6 PALMD PAPPA PDGFB PDK4 PEG10 PEX3 PFKP PHLDA1 PIK3CA PINK1 PLA2G7 PLAU PLP2 PLPPR4 POU4F2 PPARGC1A PPIC PPP1R13B PPP1R17 PRKACB PRKCD PRKCZ PRKN PROC PRPH PRUNE1 PRUNE2 PSENEN PSMB9 PTPRM RAB11FIP2 RAB1A RAB31 RAB3B RAPGEF2 RARA RASSF5 RBFOX3 REEP5 RELN RET RGCC RNPC3 ROBO1 RRAGA RTN2 RUFY3 RUNX1 S100A16 S100B SAMHD1 SCN2A SCN3A SCN9A SEC62 SEMA3A SEMA6A SGCB SGK1 SH3BP5 SHB SLC10A4 SLC16A7 SLC17A6 SLC1A3 SLC25A14 SLC25A27 SLC27A1 SLC8A1 SLIT2 SNAP25 SNCA SNURF SOX4 SOX9 SPAG4 SPEN SPP1 SPTSSB SSBP2 SST ST3GAL5 ST7 STMN2 STX1A STX4 STXBP1 SULF1 SV2A SYN1 SYNGR3 SYT4 TAGLN TARBP1 TBC1D30 TCF4 TERF2IP TESK1 TF TGFB2 TH THEM4 THY1 TIMP2 TIMP3 TNC TNFRSF9 TPM1 TRAK2 TRAPPC3 TRIB1 TRIB3 TRIM2 TUBA1A TUBB2A VAMP2 VAT1 VCAM1 WFDC2 WNT4 WNT7B XKR4 ZFAND2A ZNF185 ZNF274 ZNF555

Column: 204_2021_3024_MOESM2_ESM.xlsx-down_DEGs_overlap-Gene_ID
Caption: Supplementary file2 (XLSX 377 KB)
Genes (274): AATF ACTL6A ADIPOQ AEN ANP32E APEX1 AR ASCC3 ASF1B ASPM ATAD2 ATAD5 ATIC ATP6V1B1 AURKA AURKB BAX BIRC5 BOLA2 BRCA1 BRMS1L C1QBP CASP7 CCDC86 CCNE2 CCNF CCT5 CDC20 CDC25A CDC45 CDC6 CDCA3 CDCA4 CDCA7 CDCA8 CDH2 CDK1 CDK4 CDT1 CENPF CENPK CENPU CENPW CHAC2 CHEK1 CHEK2 CHMP4A CIT CKS1B COL2A1 CRABP2 CTNNAL1 CTPS1 DAG1 DAXX DBF4 DEK DEPDC1 DEPDC1B DERA DHFR DLGAP5 DMRTA1 DNMT1 DNTTIP2 DPH2 DTL DUSP14 E2F2 E2F7 E2F8 EBNA1BP2 ECI1 EEF2 EGFR EIF3E ENOSF1 ESPL1 EXO1 EXOSC5 EZH2 FASN FBL FBXO5 FEN1 FIRRM FKBP5 FOXM1 FST FZD10 G3BP1 G6PD GEMIN5 GEN1 GINS2 GINS3 GLI1 GLI3 GMNN GREB1 GRIN2C GTF2H2 HAT1 HES3 HES5 HHIP HJURP HMBS HMGA2 HMMR HNRNPM HOXB1 HSD17B10 HSPG2 ICMT IER2 IFRD2 ILF2 ILK INHBE ISG20 KIF11 KIF13A KIF14 KIF18B KIF20A KIF23 KIF2C KIF4A LAP3 LBR LEF1 LIG1 LIMS4 LMNB1 LYAR MCM10 MCM2 MCM3 MCM4 MCM6 MCM7 MELK MKI67 MLEC MRPL3 MSH6 MSX1 MTAP MTHFD1 MYBL1 MYBL2 MYL4 NCAPD2 NCAPG NCAPG2 NCAPH NEIL3 NES NET1 NFATC3 NFKB2 NFKBIB NHP2 NME1 NOTCH2 NOTCH3 NUDT5 NUF2 NUP62 NUP85 NUP88 NUSAP1 OIP5 ORC1 PAICS PAK4 PARP1 PAX3 PFAS PFN1 PHGDH PHLDB2 PLAGL1 PLEKHA7 PLK1 PLSCR1 PMM2 POLE3 PPP1CC PRKDC PSMG1 PTTG1 PTX3 PUS1 PYGL RAD51AP1 RAD51C RAD54L RAI14 RAN RFC2 RFC3 RFC4 RFC5 RNASEH2A RPL3 RPL6 RPL7A RPLP0 RPS2 RPS3 RPS7 RPSA RRM1 RRM2 RRS1 RUMY1 RUMY3 RUVBL1 SACK1D SDC1 SDK2 SGO2 SHCBP1 SKA1 SLC25A13 SLC2A1 SMAD3 SMARCC1 SMC2 SMC4 SNRPB SPAG5 SPC25 SRM SRSF2 STIL SUV39H1 TACC3 TCF19 TERT TEX10 TFAP2B TFDP1 TIMELESS TIPIN TK1 TMEM109 TNFRSF10B TNFRSF1B TOMM34 TP53 TP53I3 TPR TPX2 TRIP13 TST TUBB4B TYMS UBE2C UHRF1 USP1 USP7 UTP14A VRK1 WDR3 WDR43 WDR72 XRCC5 ZBTB21 ZEB2 ZNF367 ZWINT
